Source: Rummagene, which extracts columns of genes from supplementary tables. Genes are given as human symbols even where the study used another organism, and not in the table's order.

Genes (16): TXLNA, PLEKHG5, SOX13, DNAH14, VPS45, ADGRV1, SPMIP3, TRIM2, NASP, TMEM161B, KIAA0319L, NIT1, PCNX2, ECE1, RYR2, HEATR1
Column: thnov08p4679s4.xlsx-episomal_iNSC_vs_PBMNC-Gene
Caption: Supplementary table 7  Click here for additional data file

Genes (135): KRTAP9-2, ERVW-1, SPATA31C1, FAM8A1, ZNF417, TIMCC, KRT18, RNF13, ENTPD1, KRTAP10-2, ABCA13, CYP2D6, GGT1, HNRNPC, ARL17A, PRAMEF1, ROBO2, PPIAL4G, KRTAP4-11, GNAQ, MUC16, ZNF717, AQP7, KDM4E, CISD2, PRAMEF4, POTED, TYW1B, PARP4, ALPG, POTEC, P4HA1, ANKRD30B, VN1R4, NBPF1, PRAMEF11, RAB43, MUC6, ZNF595, TAS2R46, ZNG1A, FANK1, SUZ12, KIR2DL1, NCOR1, HCAR2, LDAH, CUL9, KRTAP9-3, MST1, POLR2J2, OR4A47, TPSAB1, TPSD1, AHNAK2, DEF8, DEFB108B, ITGB4, EPPK1, KLRC2, PDE4DIP, MUC12, TAS2R19, CTDSP2, PRSS3, ANKRD36, ZSCAN5A, ANKRD18B, MUC19, BICRA, BMS1, OR1L4, C4A, APOBEC3A, TUB, HSF1, ANKRD36C, GXYLT1, BCLAF1, SLC9B1, MUC4, KCNJ12, SLC4A11, SORD, HEATR9, MAP4K2, NPIPB15, ZDHHC11, KRTAP10-4, NUDT4, PABPC3, KMT5A, RBMXL1, FRG1, CYP21A2, OR2T34, EIF5AL1, SLC35E2B, UHRF1, HAUS6, APC2, REEP6, KRTAP9-4, AK2, NBPF9, DNAH1, HERC2, LRRC37A3, TAS2R31, ZNF257, OR8U1, MED16, TDG, PRAMEF2, NBPF10, OR2T2, CTBP2, MYO5B, OR5L2, TRIM49, CEP170, HRNR, SEC24C, PCMTD1, FOXD4, EML4, HNRNPCL1, KMT2C, ELFN1, PHOX2B, SRGAP2, ALOX15, PABPC1, CYP2A6, ZNF43
Column: thnov08p4679s2.xlsx-parentalVAF_0_daughterVAF_0_4-Gene
Caption: Supplementary table 5  Click here for additional data file

Genes (28): KMT5A, MED16, EML4, MYO5B, ARHGAP12, PABPC1, SEC24C, GXYLT1, GNAI2, HEATR9, AK2, VPS52, HAUS6, PHOX2B, ABCA13, DNAH1, SUFU, SLC9B1, RBMXL1, DEF8, ENTPD1, CUL9, PHACTR4, PES1, TUB, ZNF717, NAPA, TIMCC
Column: thnov08p4679s3.xlsx-parentalVAF_0_daughterVAF_0_4-Gene
Caption: Supplementary table 6  Click here for additional data file

Paper: PMC6160767
